Paper: PMC7244579 (part 2 of 8)
Source: Rummagene, which extracts columns of genes from supplementary tables. Genes are given as human symbols even where the study used another organism, and not in the table's order.

Column: 41467_2020_16327_MOESM9_ESM.xlsx-Sheet1-Unnamed_20
Caption: ~47,000 splicing variants, with IFNα-induced 343 differentially expressed transcripts (DETs) at 2 h, and 1**6**  Supplementary Data 6
Genes (1021): ABAT, ABI2, ACE2, ACO1, ACP2, ACP5, ACTR1A, ACTRT2, ADAM15, ADAR, ADGRB2, AFDN, AFF1, AGBL2, AGBL5, AGO2, AGR2, AGRN, AHCY, AIDA, AKAP7, AKAP9, AKT1, ALDH3A2, ALDH7A1, ALDOA, ALKBH2, ALS2, AMBRA1, ANGPTL6, ANK2, ANKFY1, ANKIB1, ANKRD28, ANKS1B, ANP32E, ANXA2, ANXA6, AP2A2, AP2M1, AP3B1, AP4B1, APEX1, APMAP, APOBEC3B, APOBEC3D, APOBEC3F, APOBEC3G, APOF, APOL1, APOL2, APOL6, ARB2A, ARHGAP21, ARID1A, ARID2, ARID3A, ARID4B, ARL10, ARL14, ARLN, ARMCX1, ARPP19, ARRB2, ASB1, ASIC1, ASPM, ASXL3, ATAD2, ATF3, ATF4, ATF5, ATP2C2, ATP5F1E, ATP5MC2, ATP5PB, ATP5PF, ATP6V0A1, ATP6V1C1, ATPSCKMT, AURKA, AZI2, B2M, B3GNT5, BACE2, BATF2, BAX, BAZ1A, BCAP31, BCAR1, BCO1, BECN1, BIRC2, BIRC3, BIRC5, BLTP2, BLTP3A, BLZF1, BMAL1, BRD2, BRF2, BRI3BP, BST2, BTC, BTF3, BTN2A1, BTN3A1, BTN3A2, BTN3A3, BUD13, C2, C2CD4A, C2orf76, C4orf33, C6orf62, CACNA2D1, CACNA2D2, CALM2, CALR, CAP1, CAPN1, CARF, CARS1, CASP4, CASP7, CASP8, CAST, CBS, CBX5, CCAR1, CCDC167, CCDC18, CCNA2, CCNB1, CCNB2, CCNY, CCT2, CD274, CD2AP, CD2BP2, CD44, CD68, CD74, CDC20, CDC42BPG, CDCA3, CDHR5, CDKN1C, CDKN3, CDS2, CEACAM1, CELF3, CENPF, CENPM, CEP20, CEP55, CEP78, CERK, CFB, CHAC1, CHD6, CHMP3, CHMP5, CHRNB1, CIBAR2, CKAP5, CLDN15, CLIC5, CLK3, CLN8, CLSTN2, CLTRN, CLU, CMC1, CMPK2, CMTM4, CMTR1, CNP, CNTN1, COL24A1, COPS2, COPS3, COQ2, COX7C, CPE, CPEB2, CPT1B, CSF1, CTH, CTNND1, CTSO, CTSS, CUTA, CX3CL1, CXCL1, CXCL10, CXCL11, CXCL16, CXCL2, CXCL3, CXCL6, CXCL8, CXorf38, CYFIP2, CYP2J2, CYREN, CYSLTR2, DAB2IP, DAD1, DARS2, DBF4, DCAF11, DCLRE1C, DDC, DDIT3, DDX11, DDX5, DDX56, DDX60, DDX60L, DEF8, DENND2B, DENND2D, DENND4C, DENND5A, DEPDC1, DFFA, DGKG, DGLUCY, DHFR, DHX58, DIAPH1, DKC1, DLGAP5, DLST, DMBT1, DMTN, DNAJA1, DNAJC6, DNASE1L1, DNPEP, DPYSL5, DRAM1, DROSHA, DSN1, DSTN, DTX3L, DUSP16, ECEL1, EEF1A1, EEF1B2, EEF1G, EFNA4, EHD4, EIF2AK2, EIF2D, EIF3F, EIF3L, EIF4B, EIF4EBP2, EIF4G2, EIF4H, ELF1, ELF3, ELK4, ELMOD2, ELOF1, ELP3, ELP6, EMP2, ENOX2, ENTPD6, EPSTI1, ERAP1, ERAP2, ERBB3, ERGIC3, ERVK3-1, ESRP2, ETS2, ETV6, ETV7, EXOG, EXOSC2, EXOSC9, FAABTP, FAM111A, FAM168B, FAM20B, FAM3B, FARP1, FBL, FBXO6, FGB, FIBP, FITM2, FKBP11, FKBP5, FLVCR1, FMNL3, FMR1, FNBP1, FNDC3A, FOXRED1, FRAS1, FTH1, FXYD3, GANAB, GAPDH, GBP1, GBP3, GBP4, GC, GCA, GCNT2, GCNT4, GCSH, GGA3, GHR, GIMAP2, GLB1L2, GLOD4, GLS, GMPR, GMPR2, GNAS, GNB4, GNG4, GNL3, GNPAT, GOLGA7, GOLT1B, GPANK1, GPATCH2L, GPR137, GPR180, GRAMD1C, GRINA, GRN, GSDMD, GSTM2, GTF2B, GTPBP1, GUCD1, H1-0, H2AC18, H2AC19, H2AJ, H2AZ2, H4C14, H4C15, HABP2, HAGH, HDAC1, HDAC5, HDX, HEG1, HELZ, HELZ2, HERC5, HERC6, HERPUD1, HEXB, HFE, HINT1, HIPK2, HIRA, HLA-A, HLA-B, HLA-C, HLA-E, HLA-F, HMGB3, HP1BP3, HPGD, HSH2D, HSP90B1, HSPA5, HTRA2, HYOU1, ICMT, ID4, IDH3B, IDS, IFI16, IFI27, IFI30, IFI35, IFI44L, IFI6, IFIH1, IFIT1, IFIT2, IFIT3, IFIT5, IFITM1, IFITM2, IFITM3, IGDCC4, IGF2, IGSF9, IKBKE, IL15, IL16, IL18R1, IL1RAP, IL22RA1, IL7, ILK, IMMP1L, IMPDH1, INHBE, INO80, INPP1, INPP4B, INTS14, INTS8, INVS, IQCB1, IQCK, IRAK1, IRAK2, IRF1, IRF2, IRF7, IRF9, ISG15, ISG20, ISOC2, ITFG1, ITGA3, ITGAE, JADE2, JKAMP, KANSL3, KAT6A, KCNC2, KCNQ2, KCNT2, KDM2B, KIAA0040, KIAA0513, KIF14, KIF15, KIF20A, KIF23, KIF4A, KIF5C, KIF6, KLF13, KLHL24, KRIT1, L1CAM, LAMP3, LAP3, LCN10, LDAF1, LGALS3BP, LGALS8, LIG3, LIMA1, LIMCH1, LIPA, LIPC, LMNB1, LMTK1, LNPEP, LNPK, LONRF2, LRATD2, LRCH2, LRP10, LRP4, LRRC49, LRRC75A, LRRD1, LRRTM2, LSM6, LTAP1, LY6E, LYN, LYPD5, LYRM7, LYSMD2, LZTR1, MAD2L1, MAGEA2B, MAGED2, MAGOHB, MAML2, MAN1B1, MAP2K4, MAP2K6, MAP3K15, MAP3K20, MAPK1, MARK3, MASTL, MATN2, MAX, MCF2L2, MDK, MDM2, MED20, MEST, METAP2, METTL21A, MIA2, MIER1, MLKL, MMRN1, MOCOS, MON1A, MOV10, MPV17, MR1, MRNIP, MRPL13, MRPL34, MRPL42, MRPS18B, MT1E, MT1X, MT2A, MTFR1L, MTO1, MUC13, MUS81, MVP, MX1, MX2, MYBPC2, MYD88, MYL12A, MYL6, MYO16, MYO6, N4BP1, NAMPT, NANS, NAP1L1, NAPA, NAPG, NAT8, NBN, NCAPD2, NCS1, NCSTN, NDUFA8, NDUFA9, NDUFS1, NDUFV1, NECAP2, NEDD4L, NEK2, NENF, NFKB2, NFKBIA, NFKBIZ, NHERF4, NKAIN2, NKRF, NKX3-1, NLGN4Y, NLRC5, NME1, NMI, NOL7, NOP2, NOTUM, NPHP1, NPHP3, NPIPA1, NPIPB3, NPIPB5, NPNT, NPRL2, NR1H2, NRG2, NRIP1, NRP1, NSA2, NT5C3A, NT5DC2, NUB1, NUBPL, NUDT3, NUF2, NUP85, OAS1, OAS2, OAS3, OASL, OAZ1, OGFR, OLFM1, OPTN, ORC4, OSBP2, OSBPL9, OTUD3, OTUD4, P2RX4, P4HA2, PABIR3, PADI2, PAM, PAQR3, PARK7, PARP10, PARP12, PARP14, PARP4, PARP8, PARP9, PCDH17, PCDHAC2, PCGF5, PCNT, PCYOX1, PDE4DIP, PDIA4, PES1, PFDN6, PFKFB4, PGD, PGGHG, PHF11, PHF23, PHF6, PHLDB1, PHYH, PIK3AP1, PIK3R2, PIK3R3, PKM, PLA1A, PLA2G12A, PLA2G15, PLAAT4, PLAGL1, PLCXD1, PLEKHA4, PLEKHG7, PLIN2, PLK1, PLPP3, PLPP5, PLSCR1, PML, PNPT1, POLB, POMGNT2, POMT1, PPDPF, PPIA, PPIB, PPIC, PPM1K, PPP1R1A, PPP1R7, PPP2R1B, PPP2R2C, PPP3CA, PRC1, PREPL, PRIMPOL, PRKAR2A, PRKCA, PRKCE, PRKD2, PRKDC, PRMT1, PROCR, PRPH, PRR11, PRR15, PRRG4, PSMA3, PSMA6, PSMB10, PSMB4, PSMB8, PSMB9, PSME1, PSME2, PSME4, PSRC1, PTGS2, PTMA, PTPA, PTPMT1, PTPN2, PTPN6, PTPRM, PTPRT, PWP1, PXK, PXMP4, QKI, RAB11FIP4, RAB15, RAB26, RAB3B, RAB3IP, RAB40B, RABGAP1L, RABL2A, RABL2B, RAPGEF4, RASGRP3, RASSF6, RBBP4, RBCK1, RBFOX1, RBM10, RBM11, RBM12, RBM43, RBM7, RCHY1, RCN1, REEP1, RFLNB, RFNG, RFX5, RGS22, RGS4, RHBDD3, RICTOR, RIGI, RIPK1, RMDN3, RMI2, RNASEL, RND3, RNF10, RNF130, RNF213, RNF31, RNF4, RNF40, RNF43, RPL10, RPL13, RPL13A, RPL14, RPL15, RPL17, RPL19, RPL21, RPL22, RPL23, RPL3, RPL30, RPL31, RPL4, RPL41, RPL5, RPL6, RPL9, RPLP0, RPLP2, RPN1, RPS10, RPS11, RPS12, RPS15A, RPS2, RPS23, RPS25, RPS27A, RPS3, RPS3A, RPS6, RPS7, RPSA, RPSA2, RRM1, RSAD2, RSL24D1, RTP4, RUFY4, RUMY1, RUMY2, RUMY3, RUMY4, S100A6, SACK1D, SAMD9, SAMD9L, SAMHD1, SAPCD2, SAT1, SCAPER, SCFD1, SCG3, SCG5, SDCBP, SEC13, SEC16B, SEC61A2, SEC62, SECTM1, SELENON, SEMA6D, SERBP1, SERPINB9, SESTD1, SETX, SFXN1, SGCD, SH3BGRL, SHFL, SHISA5, SHOX2, SIDT1, SIDT2, SIGIRR, SIX1, SKA2, SKIC2, SLC12A7, SLC16A10, SLC25A28, SLC25A3, SLC25A6, SLC26A4, SLC30A1, SLC35D4, SLC35E2B, SLC39A13, SLC43A1, SLC44A3, SLC50A1, SLC7A11, SLC8A1, SLFN5, SMC4, SMG7, SMPD4, SNAPIN, SNCA, SNRPA1, SNRPB2, SNRPD3, SNRPG, SNURF, SNX5, SOCS1, SOCS7, SOD2, SON, SORL1, SORT1, SOS1, SP100, SP110, SPAG16, SPATA7, SPATS2L, SPG11, SPIN3, SPINK1, SPOCK2, SPSB1, SPSB3, SSBP1, SSR1, ST14, STARD4, STARD5, STAT1, STAT2, STAT4, STMN2, STRIP1, STX17, STX4, SUPT20H, SYNE1, SYNGAP1, SYNPO2, TAF15, TAP1, TAP2, TAPBP, TAPBPL, TAPT1, TARS1, TBC1D14, TBC1D24, TBC1D7, TBCD, TDG, TDRD7, TENT5A, TEX264, TFRC, TICAM1, TK1, TLE4, TLL2, TLR3, TM7SF2, TMBIM6, TMED10, TMEM106C, TMEM140, TMEM143, TMEM184A, TMEM208, TMEM229B, TMEM236, TMEM259, TMEM26, TMEM59, TMEM62, TMSB15A, TMSB15B, TMUB1, TNFAIP3, TNFRSF14, TNFSF10, TNRC6B, TOM1, TOMM20, TOP2A, TOX4, TPT1, TPX2, TRAFD1, TRANK1, TRAPPC6B, TREX1, TRIM14, TRIM21, TRIM22, TRIM25, TRIM26, TRIM34, TRIM38, TRIM5, TRIM56, TRIM69, TRIP12, TRIQK, TSFM, TSPAN31, TSPAN4, TTC3, TTC5, TUBB1, TUBB3, TUT1, TXNDC11, TYMP, U2AF1, UBA6, UBA7, UBE2C, UBE2E3, UBE2L6, UBE2T, UBR2, UBXN7, UCHL5, UCK2, UGDH, ULBP1, ULK2, UNC93B1, USP15, USP18, USP21, USP22, USP24, USP25, UTRN, VAMP5, VAPB, VAT1, VCAN, VEGFD, VOPP1, VPS54, VPS8, VRK3, WDR54, WHAMM, WNT5B, WSB1, XAF1, XPO6, XPOT, XRN1, YEATS2, ZC3H12A, ZC3HAV1, ZCCHC2, ZCWPW1, ZFAND6, ZFTA, ZFYVE1, ZFYVE26, ZMIZ2, ZNF107, ZNF267, ZNF273, ZNF320, ZNF33A, ZNF35, ZNF41, ZNF544, ZNF606, ZNF639, ZNF644, ZNFX1, ZNG1B, ZNG1F, ZSCAN21

Column: 41467_2020_16327_MOESM6_ESM.xlsx-Sheet1-Unnamed_1
Caption: the expression of differentially expressed genes (DEG) from all RNA-seq time points (Supplementary Data **3**)  Supplementary Data 3
Genes (462): A4GALT, ABCA1, ABCB1, ABLIM1, ACTRT3, ADAMTS1, ADAR, ADCYAP1, ADM, ADORA2A, ADRA2A, AGT, AKAP19, AKNA, ANGPTL6, ANKFY1, ANXA2R, APCDD1, APOBEC3F, APOBEC3G, APOL1, APOL2, APOL4, APOL6, AQP11, AREG, ASCL2, ASGR2, ATF3, AZI2, B3GALNT1, B3GNT5, BATF2, BCL11A, BCO2, BEND5, BHLHE40, BHLHE41, BIRC3, BLZF1, BMP2, BMP5, BRCA2, BST2, BTC, BTN3A1, BTN3A3, C11orf87, C16orf54, C2, C2CD4A, C2CD4B, C6orf132, CA13, CASP4, CASP7, CASP8, CAVIN2, CCDC68, CCDC9, CD274, CD36, CD44, CDC42EP4, CDH1, CEACAM19, CEBPA, CEBPB, CEBPD, CEMIP, CFAP107, CFB, CHST2, CHTF8, CISH, CLDN23, CMPK2, CMTR1, CNKSR3, CNP, COL3A1, CPEB2, CREBRF, CREM, CRYGC, CRYGD, CSF1, CSNK1G1, CSRNP1, CTRL, CTTNBP2, CXCL10, CXCL2, CXXC4, CYBC1, CYP2J2, DAB2IP, DACT1, DACT2, DCLK3, DCLRE1C, DCP1A, DDX60, DDX60L, DENND4A, DES, DHX58, DIPK1A, DIRAS2, DIXDC1, DLC1, DLL1, DMBT1, DNAJA1, DTNBP1, DTX3L, DUSP16, DZIP1L, EDN3, EHD4, EIF2AK2, ELF3, ELK4, EPAS1, EPOR, EPSTI1, ERAP2, ETS2, ETV6, ETV7, EVA1A, F2RL1, FAM110C, FAM135A, FAM13C, FAM47E-STBD1, FAM89A, FAS, FBXO6, FBXW7, FERMT2, FFAR4, FGA, FGB, FGG, FGL1, FLRT3, FOS, FOSL2, FOXA1, FOXP1, FZD1, G0S2, GAD1, GADD45A, GADD45B, GADD45G, GBP1, GBP3, GCNT3, GCNT4, GDA, GIMAP2, GLRA3, GLRX, GNB4, GPER1, GPR146, GPR6, GRAP2, GRPR, GSDMD, HAPLN3, HDAC7, HDX, HEG1, HELB, HELZ2, HERC5, HERC6, HIVEP1, HIVEP2, HLA-B, HLA-C, HLA-E, HLA-F, HPCAL4, HSH2D, IAPP, ICAM1, IFI16, IFI35, IFI6, IFIH1, IFIT1, IFIT2, IFIT3, IFIT5, IFITM1, IFNAR1, IFNAR2, IGFLR1, IKZF4, IL10RB, IL13RA1, IL16, IL1R1, IL22RA1, IL6ST, IL7, INHBB, INSM1, IRF1, IRF2, IRF7, IRF8, IRF9, ISG15, JAK2, JUNB, KCNJ2, KCNK5, KCTD14, KDSR, KIAA0040, KIF2A, KLF4, KLHL14, KRT15, L3MBTL4, LAD1, LAMP3, LAP3, LFNG, LIPH, LNPEP, LONRF1, LRRTM2, LY6E, MAFF, MAK, MAP3K6, MASTL, MCF2L2, MCL1, MCTP2, MECOM, MLKL, MMAA, MOB3B, MOB3C, MTCL1, MTUS1, MUC13, MVP, MX1, MX2, MYD88, MYOCD, NABP1, NAMPT, NAPA, NCKAP1L, NCOA7, NEDD8-MDP1, NFKBIZ, NKD1, NKX3-1, NKX6-1, NLRC5, NMI, NNMT, NRIP1, NRP1, NRROS, NUB1, OAS1, OAS2, OAS3, OASL, OGFOD2, OGFR, OSR2, OTUD4, PALMD, PARP10, PARP12, PARP14, PARP9, PCDH10, PCDH20, PDK4, PDZRN3, PELI2, PGCKA1, PHF11, PIK3AP1, PIK3IP1, PIK3R2, PLAAT4, PLEKHA4, PLEKHG7, PLK2, PLOD2, PLPPR4, PLSCR1, PLSCR4, PMAIP1, PMF1-BGLAP, PML, PNPT1, PPM1K, PPP1R1A, PPP2R5B, PRICKLE1, PRKD2, PROS1, PROX1, PRR15, PRR15L, PSMB10, PSMB8, PSMB9, PSME2, PSTPIP2, PTGDR2, RAB19, RAB27A, RAB8B, RABGAP1L, RAP2B, RASD1, RASGRP3, RASSF5, RBM11, RBM14-RBM4, RBM43, RFLNA, RFX6, RGS20, RIGI, RIPK1, RND3, RNF144B, RNF19B, RNF213, RNF31, RSAD2, RTP4, RUNX1, SAMD13, SAMD9, SAMD9L, SAMHD1, SAT1, SBNO2, SCN7A, SCN9A, SCYL3, SECTM1, SEMA4B, SEMA6D, SERPINB9, SERTAD1, SGK1, SHFL, SHISA2, SIK1, SIK2, SIX1, SIX6, SKIDA1, SKOR2, SLC16A9, SLC17A6, SLC17A8, SLC25A28, SLC26A4, SLC38A4, SLC7A11, SLFN11, SLFN5, SOCS1, SOCS2, SOCS3, SOD2, SOX9, SP110, SPINK1, SPSB1, STARD5, STARD8, STAT1, STAT2, STAT3, SUOX, TAP1, TAP2, TAPBPL, TBX15, TCAF2, TDRD7, TEAD4, TENT5A, TESK2, TGM2, TLCD2, TLE3, TMCC3, TMEM140, TMEM196, TMEM41A, TMEM51, TMOD1, TNFRSF1A, TNFSF10, TNFSF11, TNS1, TOB1, TOP1, TOX3, TPST2, TRAFD1, TRANK1, TREX1, TRIM14, TRIM21, TRIM25, TRIM5, TRIM56, TRIM69, TRIM7, TSC22D3, TSHZ3, TTBK2, TTC39B, TXLNA, TYMP, UBE2L6, UNC93B1, USP18, VCAN, VLDLR, VNN1, VPS37D, WHAMM, WNT4, WNT5A, XAF1, ZC3H12A, ZC3HAV1, ZCCHC2, ZFP36, ZNF107, ZNF217, ZNF267, ZNF385B, ZNF547, ZNF703, ZNF775, ZNF827, ZNFX1

Column: 41467_2020_16327_MOESM6_ESM.xlsx-Sheet1-Unnamed_7
Caption: the expression of differentially expressed genes (DEG) from all RNA-seq time points (Supplementary Data **3**)  Supplementary Data 3
Genes (1514): AASS, ABCB1, ABCC6, ABRAXAS1, ABTB2, ACAA1, ACAP1, ACE2, ACO1, ACOT7, ACOT9, ACP2, ACSS3, ACTR3B, ACTRT2, ACY3, ADAMTS15, ADAMTS5, ADAMTS6, ADAMTS9, ADAP2, ADAR, ADAT3, ADCY8, ADGRD1, ADHFE1, ADM, ADPRH, ADPRS, ADRB2, ADSS1, AGAP1, AGBL2, AGMAT, AGO2, AGRN, AGT, AHNAK2, AIDA, AIF1L, AKAP12, AKAP19, AKAP3, AKAP7, AKNA, AKR1C1, ALPK1, AMBRA1, AMER1, AMER2, ANGPTL6, ANK2, ANKFY1, ANKIB1, ANKRD13B, ANKS1B, ANO5, ANO7, ANXA2R, ANXA6, ANXA9, AOX1, AP3B1, APBA1, APBA2, APLN, APOBEC3B, APOBEC3C, APOBEC3D, APOBEC3F, APOBEC3G, APOL1, APOL2, APOL3, APOL6, APPL2, ARHGAP27, ARHGAP31, ARHGAP33, ARHGEF10, ARID5A, ARL10, ARL14, ARL9, ARLN, ARMCX1, ARMCX4, ARPC4-TTLL3, ARRB1, ARRDC3, ARSB, ARSJ, ASAH2, ASAH2B, ASB1, ASB9, ASCC3, ASGR2, ASIC1, ASIC2, ASPHD2, ASPNAT, ASTN1, ATF3, ATOH7, ATOX1, ATP10D, ATP11C, ATP6V0A1, ATP6V1C2, ATP6V1E2, ATXN1, ATXN7, AZI2, B2M, B3GALNT1, B3GALT1, B3GNT5, B3GNT9, BACE2, BACH2, BANK1, BARD1, BATF2, BAZ1A, BAZ2A, BBX, BCL2, BCO1, BCO2, BDKRB2, BET1, BHLHE22, BIRC2, BIRC3, BLTP3A, BLZF1, BMP2, BMPR2, BOC, BOLA3, BRCA2, BRI3BP, BRWD3, BSCL2, BST2, BTC, BTN1A1, BTN2A1, BTN2A2, BTN3A1, BTN3A2, BTN3A3, C10orf105, C11orf52, C11orf87, C15orf61, C16orf54, C17orf67, C1GALT1C1, C1QL3, C1R, C2, C22orf42, C2CD4A, C3orf52, C4A, C4B, C4orf33, C5orf15, C6orf62, CA10, CA11, CACNA1G, CACNG5, CADM3, CADPS2, CALCOCO2, CALM3, CAPS2, CAPSL, CARD8, CARMIL1, CASP4, CASP7, CASP8, CAST, CAV2, CAVIN4, CBLN2, CCBE1, CCDC125, CCDC150, CCDC158, CCDC183, CCDC40, CCDC68, CCDC69, CCDC71L, CCDC78, CCDC85A, CCDC9, CCN2, CCNE1, CCSER1, CD164, CD274, CD2AP, CD36, CD44, CD47, CD68, CD74, CDC26, CDCP1, CDH1, CDH16, CDH20, CDH6, CDK17, CDK18, CDK6, CDKL5, CEACAM1, CEBPB, CEBPD, CELF5, CELSR1, CEMIP, CEMP1, CEP164, CEP57L1, CERK, CERS1, CES2, CFAP157, CFAP206, CFAP263, CFAP65, CFB, CFLAR, CGB7, CHAC1, CHD8, CHMP4A, CHMP5, CHORDC1, CHRM3, CHRNA4, CHRNB1, CHST1, CHST11, CHST7, CHST8, CIART, CIMAP1B, CIRSR, CITED2, CKS1B, CLDN23, CLIC5, CLIP3, CLIP4, CLMP, CLN3, CLN8, CLTRN, CMC1, CMPK2, CMTM4, CMTR1, CNN3, CNP, CNTF, COASY, COL1A1, COL27A1, CORO2B, CP, CPEB1, CPEB2, CPEB3, CPM, CR1L, CR2, CREBRF, CREM, CRHBP, CRIM1, CRYBG1, CRYGC, CRYGD, CSAG1, CSF1, CSNK1G1, CSPG5, CSRNP1, CSRNP2, CTBS, CTH, CTNNBL1, CTRL, CTSO, CTSS, CUEDC1, CUL4B, CWF19L1, CX3CL1, CXCL1, CXCL10, CXCL11, CXCL16, CXCL2, CXCL3, CXCL6, CXCL8, CXorf38, CYLD, CYP2J2, CYP4V2, CYS1, CYSLTR2, CYSRT1, CYTH1, CYTIP, DAB2IP, DAPK2, DBF4B, DCBLD1, DCLK2, DCLK3, DCLRE1C, DDIT3, DDN, DDO, DDX60, DDX60L, DECR1, DENND2B, DENND2D, DENND3, DEPTOR, DES, DGKE, DGKG, DGLUCY, DHX58, DIPK2A, DISC1, DLEC1, DLL1, DMBT1, DNAJA1, DNAJC15, DNAJC25-GNG10, DNPEP, DPYD, DRAM1, DRAP1, DRC1, DRC5, DSEL, DTX2, DTX3L, DUSP10, DUSP16, DUSP7, DYNC1H1, DYNLT1, EARS2, ECE1, ECPAS, EDA, EDEM2, EDN3, EFHB, EFNA1, EFNA2, EFNA4, EFR3A, EHD4, EID3, EIF2AK2, ELAVL2, ELF1, ELF3, ELFN2, ELK1, ELK3, ELK4, ELOVL3, ELOVL7, EMB, EMC7, EMC9, EMX1, ENDOD1, ENTPD6, ENTREP3, EPCIP, EPSTI1, ERAP1, ERAP2, ERC2, ERICH3, ERP44, ERVK3-1, ESRRG, ETS2, ETV4, ETV6, ETV7, EVA1A, EXOC3L1, EXOC3L4, EXOSC9, EXT1, FAAH2, FABP1, FAM110C, FAM111A, FAM131C, FAM135A, FAM168B, FAM171A1, FAM171A2, FAM181B, FAM184B, FAM20C, FAM216A, FAM227A, FAM229B, FAM3B, FAM76A, FAM78B, FAM81A, FARP1, FAS, FAT1, FBXO6, FBXO7, FCHO1, FEV, FGB, FGD6, FGF9, FGFR2, FGG, FGL1, FHOD1, FITM2, FLG, FLT3LG, FMN1, FMR1, FN1, FNDC5, FOXE1, FOXP2, FRAS1, FREM1, FRMD3, FRRS1, FUT9, FYCO1, FYTTD1, G6PC2, GAB1, GABPB2, GABRA5, GADD45B, GALM, GALNT3, GAN, GANC, GAREM1, GAREM2, GATD1, GBGT1, GBP1, GBP2, GBP3, GBP4, GBP5, GCA, GCH1, GCLM, GCNT2, GCNT3, GCNT4, GDI2, GIMAP2, GJB1, GJC3, GLIPR2, GLRA3, GLRX, GLUD2, GMPR, GNAL, GNB4, GNG4, GNG5, GOLGA6L4, GOLGA8F, GOLGA8G, GOLGA8R, GPATCH11, GPBP1, GPD2, GPM6A, GPR119, GPR142, GPR143, GPR146, GPR156, GPR158, GPR180, GPR37, GPR39, GPR6, GPR63, GPR68, GPRIN2, GPSM1, GRAMD1C, GRAMD2A, GRAP2, GRB10, GRIK3, GRIN1, GRIN2A, GRINA, GRM8, GRPR, GSAP, GSDMB, GSDMD, GSTK1, GSTO1, GTF2B, GTPBP1, GTPBP2, H2BC11, H2BC5, HABP2, HAL, HAP1, HAPLN3, HBEGF, HDX, HEG1, HELB, HELZ2, HERC5, HERC6, HERPUD1, HERPUD2, HEXD, HFE, HHAT, HHIPL1, HIC1, HIP1, HIRA, HIVEP1, HIVEP2, HLA-A, HLA-B, HLA-C, HLA-E, HLA-F, HMGCS2, HNF4G, HNMT, HNRNPLL, HPDL, HPSE, HRK, HRNR, HSCB, HSD3B7, HSF4, HSH2D, HSPA12A, HSPA5, HTATIP2, HYAL1, HYAL3, IAPP, ID1, ID2, ID3, ID4, IFI16, IFI27, IFI30, IFI35, IFI44, IFI44L, IFI6, IFIH1, IFIT1, IFIT2, IFIT3, IFIT5, IFITM1, IFITM2, IFITM3, IFNAR2, IGDCC4, IGFBP3, IGFLR1, IGSF22, IGSF8, IGSF9, IGSF9B, IL10RA, IL13RA1, IL15, IL16, IL17D, IL17RC, IL17RD, IL18BP, IL18R1, IL22RA1, IL27RA, IL7, IMPA1, IMPDH1, INAFM1, INF2, INHBB, INPP1, INPP4B, INPP5D, INSYN1, INTS12, IPO4, IQGAP2, IQSEC1, IRAK2, IRAK4, IRF1, IRF2, IRF7, IRF8, IRF9, IRS1, ISG15, ISG20, ITGA1, ITGA3, ITGA6, ITGB6, ITIH4, JADE2, JAG1, JAG2, JAK2, JAKMIP1, JUN, KANK2, KARS1, KAT2A, KAT2B, KATNA1, KAZN, KBTBD11, KCNA1, KCNA3, KCNAB2, KCNB1, KCNC1, KCNC2, KCNH1, KCNH8, KCNK13, KCNK3, KCNMA1, KCNMB2, KCNN3, KCNQ3, KCNS3, KCNT2, KCTD1, KCTD14, KDM6A, KIAA0040, KIAA1217, KIAA1614, KIF19, KIF21B, KIF26B, KIF5A, KIF6, KLB, KLF13, KLF4, KLF6, KLHDC7B, KLHL1, KLHL31, KMO, KPNA5, KREMEN1, KRT27, KRT40, KRT8, KRT80, KRTCAP2, KYAT3, L3MBTL4, LACTB, LAMA1, LAMP3, LAP3, LAPTM4A, LAPTM4B, LARS2, LAYN, LCP1, LDLRAP1, LGALS3BP, LGALS8, LGI2, LGMN, LGSN, LHFPL6, LHX4, LIMA1, LINGO1, LIPA, LIPT1, LMO2, LMO4, LMO7, LNPEP, LONRF2, LPAR6, LRATD1, LRATD2, LRCH2, LRFN4, LRIG3, LRP10, LRRC23, LRRC3, LRRC66, LRRC73, LRRIQ4, LRRN1, LRRTM2, LRSAM1, LSR, LURAP1L, LY6E, LYN, LYNX1, LYPD1, LYPD5, LYSMD2, MAF, MAFF, MAGOHB, MAGT1, MAK, MAML2, MANF, MAP2, MAP2K6, MAP3K6, MAP3K8, MAP6, MASTL, MAT2B, MATCAP2, MAX, MBOAT4, MCF2L2, MCL1, MDK, ME2, ME3, MEIOB, MET, MFAP3L, MFSD2A, MGAM2, MGAT5B, MIER1, MIPOL1, MITF, MKNK1, MKRN2OS, MLKL, MLLT3, MMAA, MNS1, MOB1A, MOB3C, MOCOS, MOSMO, MOV10, MPP2, MPPE1, MR1, MRAP2, MRLN, MRPL17, MRPL40, MSS51, MST1R, MSX1, MT1E, MT1F, MT1X, MT2A, MTCL2, MTMR10, MTMR11, MTURN, MUC13, MVB12A, MVP, MX1, MX2, MXD4, MXI1, MYCBP2, MYD88, MYL12A, MYLK, MYO15A, MYOCD, N4BP1, N4BP2L1, N4BP3, NABP1, NACC2, NALCN, NALF2, NAMPT, NAPA, NASP, NAT8, NBN, NCALD, NCKAP1L, NCMAP, NCOA3, NCS1, NDUFA9, NDUFS4, NECAB2, NECAP1, NECTIN2, NEDD1, NEIL1, NEK6, NEK7, NELL1, NEXN, NFATC2, NFIX, NFKBIA, NFKBIZ, NHERF4, NHS, NIM1K, NKAIN1, NKD1, NKX2-4, NKX3-1, NKX3-2, NLGN1, NLGN4Y, NLN, NLRC3, NLRC5, NME2, NME7, NMI, NMNAT2, NOD1, NOPCHAP1, NOTCH1, NOTCH3, NOTUM, NPAS1, NPB, NPFFR2, NPY4R, NQO2, NR4A2, NRARP, NRDC, NRG2, NRG4, NRIP2, NRP1, NSG2, NT5C3A, NT5DC2, NT5E, NT5M, NTNG2, NTRK2, NUB1, NUCB1, NUDCD1, NUDT2, NUDT7, NUGGC, NWD1, NYNRIN, OAS1, OAS2, OAS3, OASL, OCLN, OGFR, OLFM1, OLFML1, OLFML3, OLIG1, OPTN, OTUD3, OTUD4, OVOL1, OXCT2, OXER1, OXTR, P2RX6, P2RY1, PABIR3, PADI2, PALM3, PANX1, PARD6G, PARP10, PARP12, PARP14, PARP3, PARP4, PARP8, PARP9, PATL1, PAX5, PBDC1, PCDH1, PCDH10, PCDH17, PCDHAC2, PCDHB3, PCDHGB7, PCDHGC4, PCGF5, PDE1A, PDE4B, PDE4DIP, PDE8B, PDIA4, PDIA6, PDK4, PDXK, PDXP, PEG3, PELI3, PELO, PET117, PEX5L, PFKP, PGAP1, PGGHG, PGM5, PHF11, PI4K2B, PIANP, PIK3AP1, PIK3CA, PIK3IP1, PIK3R3, PIM2, PLA1A, PLA2G4C, PLA2G4F, PLAAT3, PLAAT4, PLAC8, PLCB3, PLCD1, PLCH1, PLCL1, PLEKHA4, PLEKHA7, PLEKHF2, PLEKHG1, PLEKHG5, PLEKHG7, PLGRKT, PLK2, PLOD2, PLPP3, PLPPR4, PLPPR5, PLSCR1, PLSCR4, PLXNA4, PLXNC1, PLXND1, PMAIP1, PMF1-BGLAP, PML, PNPLA3, PNPT1, PODXL, POU3F2, POU4F2, POU6F2, PPA1, PPFIA2, PPFIA4, PPIC, PPM1K, PPP1R1A, PPP1R3B, PPP2R2A, PPP2R2B, PPP2R2C, PPP2R5B, PREX1, PRKCA, PRKCE, PRKCQ, PRKD2, PRMT7, PROCA1, PROCR, PROS1, PROX1, PRPH, PRR15, PRR18, PRR7, PRRG1, PRRG4, PRSS23, PRSS53, PRTG, PSD3, PSMA2, PSMA3, PSMA4, PSMA5, PSMA6, PSMB10, PSMB8, PSMB9, PSME1, PSME2, PTCH2, PTCHD4, PTGFRN, PTK2B, PTPRE, PTPRK, PTPRZ1, PXDC1, PXK, PXMP4, PYGO1, QKI, RAB11FIP4, RAB19, RAB20, RAB24, RAB26, RAB2B, RAB39A, RAB8B, RABGAP1L, RAC2, RAD9A, RAMP3, RAPGEF5, RAPGEFL1, RASD1, RASGEF1A, RASGEF1B, RASGRF1, RASGRF2, RASGRP1, RASGRP3, RASSF6, RBBP6, RBCK1, RBFOX1, RBFOX3, RBM11, RBM43, RBM7, RBX1, RCCD1, RCN1, RDH12, REEP1, REEP6, RELL1, RELN, RET, RFLNB, RFX5, RGL4, RGMA, RGN, RGS1, RGS20, RGS22, RGS4, RGS7BP, RHBDD1, RHBDF2, RHEBL1, RHOC, RIGI, RIMKLB, RIN2, RIPK1, RIPK2, RIPOR2, RMC1, RMI2, RNASEL, RNASET2, RND3, RNF112, RNF114, RNF122, RNF125, RNF144B, RNF19B, RNF207, RNF213, RNF24, RNF31, RNF43, RNF7, ROR1, RORB, RPH3A, RPS6KA5, RPS6KC1, RRAGC, RSAD2, RSPH4A, RTP4, RUBCN, RUFY4, RUSC1, S100A13, S100A6, S1PR2, SACK1B, SACS, SAMD11, SAMD4A, SAMD9, SAMD9L, SAMHD1, SAPCD2, SAT1, SATB1, SCAMP1, SCARA3, SCARB2, SCIN, SCLT1, SCLY, SCML4, SCN2A, SCN5A, SCN7A, SCN9A, SCO1, SDC3, SDF2L1, SEC16B, SECTM1, SELENOK, SELL, SEMA3A, SEMA6C, SEMA6D, SEPTIN4, SERPINB1, SERPINB9, SERTAD1, SERTAD4, SERTM2, SETX, SFMBT2, SFTPA1, SFXN5, SGCD, SH2B3, SH3BGRL, SH3BP2, SH3BP4, SH3GL3, SHFL, SHISA5, SHISA7, SHOX2, SHROOM3, SIAH2, SIDT1, SIK1, SIM2, SIX1, SIX4, SIX5, SLC10A5, SLC12A7, SLC15A3, SLC16A12, SLC17A1, SLC17A8, SLC17A9, SLC18A3, SLC18B1, SLC22A4, SLC25A19, SLC25A28, SLC26A4, SLC2A12, SLC32A1, SLC35F3, SLC37A1, SLC37A3, SLC37A4, SLC38A4, SLC44A5, SLC45A1, SLC47A1, SLC7A11, SLC8A1, SLC9C1, SLCO5A1, SLFN11, SLFN12, SLFN5, SLIT2, SMAD1, SMARCA5, SMCHD1, SMG7, SMIM14, SMIM18, SMKR1, SMLR1, SMO, SMPD3, SMTN, SNTG2, SNX2, SNX6, SNX7, SOCS1, SORL1, SOX8, SP100, SP110, SP140L, SPATA13, SPATS2L, SPIN2A, SPIN2B, SPINK1, SPMIP4, SPNS2, SPRY1, SPSB1, SPSB4, SPTBN4, SQOR, SRY, STAC, STAP2, STARD4, STARD5, STAT1, STAT2, STAT3, STAT4, STEAP3, STIMATE, STIMATE-MUSTN1, STK24, STK3, STOML1, STX17, SULT1A1, SUOX, SYCE3, SYNGR1, SYNJ2BP, SYNM, SYNPO2, SYT17, SYT2, SYTL2, SYTL3, TAFA5, TANK, TAP1, TAP2, TAPBP, TAPBPL, TBC1D14, TBK1, TBX1, TBX15, TCAF2, TCEANC, TCF3, TCF4, TCF7, TCP11X2, TDRD7, TENT5A, TEP1, TESK2, TFCP2L1, TGFBR2, TGIF1, TGIF2, THSD1, THSD4, THSD7A, THTPA, TICAM1, TIPE1, TIPIN, TJP2, TLE4, TLE6, TLK2, TLL2, TLN2, TLR1, TLR3, TM4SF5, TMED7-TICAM2, TMEFF1, TMEM106A, TMEM107, TMEM117, TMEM140, TMEM151A, TMEM160, TMEM176A, TMEM176B, TMEM179B, TMEM219, TMEM229B, TMEM236, TMEM255A, TMEM266, TMEM38A, TMEM62, TMEM72, TMEM86B, TMEM91, TMOD1, TMSB10, TMTC2, TMX1, TNFAIP3, TNFRSF11A, TNFRSF14, TNFSF10, TNFSF12, TNFSF13, TNFSF13B, TNK2, TNN, TNS1, TOX2, TP73, TPH1, TPPP3, TPRN, TRAF5, TRAFD1, TRANK1, TREX1, TRIM14, TRIM21, TRIM22, TRIM25, TRIM26, TRIM34, TRIM38, TRIM45, TRIM5, TRIM56, TRIM69, TRIM9, TRIP12, TRPM6, TRPM8, TRPV1, TSSK2, TTBK2, TTC21A, TTC32, TTC38, TTC39B, TTLL6, TUBE1, TXNL4B, TYMP, TYRO3, UAP1L1, UBA6, UBA7, UBALD2, UBE2L6, UBE2O, UBE2QL1, UBFD1, UBR2, UBXN2A, UHMK1, ULBP1, UNC93B1, USF1, USP15, USP18, USP25, USP33, USP42, UTRN, UVRAG, VAMP5, VAMP8, VAT1, VCAN, VCPIP1, VNN1, VPS13C, VWA3B, VWA5B1, WARS1, WBP4, WDFY1, WDR49, WDR86, WFDC2, WHAMM, WIPI1, WNK2, WSCD2, XAF1, XIAP, XPNPEP3, XRN1, XYLT1, YBX2, YEATS2, YIPF1, YPEL1, ZBP1, ZBTB18, ZBTB33, ZBTB42, ZBTB7C, ZC3H12A, ZC3HAV1, ZCCHC2, ZDHHC3, ZEB1, ZEB2, ZFAND2A, ZFP36L1, ZFYVE26, ZMAT3, ZMAT4, ZNF107, ZNF185, ZNF224, ZNF267, ZNF273, ZNF385D, ZNF391, ZNF423, ZNF503, ZNF559-ZNF177, ZNF577, ZNF600, ZNF608, ZNF618, ZNF620, ZNF653, ZNF704, ZNF778, ZNF804A, ZNF831, ZNFX1, ZRSR2, ZSWIM4, ZYG11A
